Paper: PMC9623722
Source: Rummagene, which extracts columns of genes from supplementary tables. Genes are given as human symbols even where the study used another organism, and not in the table's order.

Column: main.nxml--Gene
Caption: as immune-related genes in whole blood samples were evaluated with primer sequences given in **Table 1**  Primer sequences used for quantitative real-time PCR performed in lactating multiparous Holstein dairy cows1TPH1MAOASERTHTR2AHTR2BHTR4HTR7IL8TNFAACTBPPIA
Genes (11): SLC6A4, HTR4, HTR2B, PPIA, TPH1, HTR7, MAOA, TNF, HTR2A, ACTB, CXCL8
